Paper: PMC3504649
Source: Rummagene, which extracts columns of genes from supplementary tables. Genes are given as human symbols even where the study used another organism, and not in the table's order.

Column: NIHMS405597-supplement-3.xlsx-EXP1-Unnamed_2
Genes (432): UBQLN2, SLC4A1, FERMT3, TPI1, PHF2, RIOK3, GGA1, DENND1C, NRAP, USP5, NONO, RRM1, DPY30, PPP1CA, NPM1, MACROH2A1, VAMP8, H2AZ1, CBX1, MACROH2A2, RPS7, TBL1X, CERK, RPL7A, CUL3, HLA-E, SEPTIN1, RAG1, PSMD8, RNF167, MRFAP1L1, ANP32A, DUT, PHGDH, MRPL46, TMPO, UBE2C, ATP1A1, C16orf54, DHRS7B, NFIA, TKT, UCK2, NCAPH, BBS9, TMEM59, SMIM14, SLC43A2, SLC7A5, ESYT1, UCHL5, TALDO1, RPS10, FANCI, DCUN1D1, DNAJC8, HSPBP1, GCN1, MICAL1, PSMD2, VARS1, LIMD2, PSMD13, RPL4, URB1, RIC8B, CD3E, PPIA, GLYR1, RCC2, MYSM1, RPL7, GPS1, IFNGR1, ANKRD46, NUP155, FAM222B, BIRC6, ANP32B, CLIC5, FKBP4, ACAP3, PSMA2, PSMC6, LSP1, DENND4B, H1-10, VDAC1, CA12, API5, SRSF3, EML1, TRIT1, CD247, BAG6, PIP5K1A, UBE2M, ITGB1, HK1, TAP2, ALDH16A1, SKP1, CD3G, CMPK1, CPNE1, PFKP, MYH9, GTF3C3, SNX27, NACA, PCLAF, MYPN, TXNL1, MCTP2, MCM4, HVCN1, MORC3, RPS18, ASXL1, HEXIM1, CYRIB, EZR, VPS36, UTP18, RPS26, G3BP1, COPA, MRPL37, IFITM3, H2AC21, FAF1, SH3BGRL3, NUCLEOLIN, SYCP1, CCDC38, HBA1, STIP1, UPF1, KPNB1, GSN, NGLY1, MSH2, DDB1, NPLOC4, RAN, CUL2, COPS5, PLAA, MRPL20, PDIK1L, LRRC58, AR, SRSF1, RPS9, RPS16, GBP7, CD8B, LBR, SRP9, ARHGAP45, H1-1, GNB1, DDIT4, BRCC3, RPSA, GNPDA1, UBE2V1, RARS1, MTX1, LGALS9, CARMIL2, NASP, DCAF7, RPS24, RPL11, H1-5, MED23, RPS21, IMPDH1, CDCA3, ARIH1, STK26, LAPTM5, PSMC3, USP7, CBX3, SDK2, RACK1, RPLP0, NME1, EPSTI1, USP4, S100A11, KRT17, H1-3, ST13, ANXA6, CUL5, AHCY, H2AX, RDX, ADRM1, NUP133, BTF3, PRMT1, CDK9, DNAJA1, ABCG1, ATXN3, RPL19, MAP1A, TUBB, PDCD5, CNOT1, HSPA8, CCT2, ABHD2, PSMD1, NUP188, ANXA2, COPS3, MSH6, PPAT, AUP1, RPS17, NAP1L4, TANK, RIGI, H1-4, STAT1, ATXN10, CHD4, DNAJA2, RASAL3, MTA2, RIT1, IQGAP1, CLTC, CAPRIN1, H2AJ, CD8A, TSN, VCP, PPP2CA, ALAD, CLIC4, UBA6, CCNB1IP1, ARF6, CCT3, PCNA, ZBTB14, LEO1, AP3S1, TDP2, LDB1, RPL23A, DMD, TSNAX, ANKRD13A, ZNRD2, TRIM32, BRAP, RNF114, LCP2, PLXNA2, DDI2, TNFAIP3, ANO6, MAP3K1, ACAA1, HMGN2, DCPS, CMIP, UFL1, COPS2, SLC2A1, RPS3, NSD3, PSMB3, UBE2N, THUMPD1, EPS15L1, PRMT5, WIZ, REXO4, APIP, SCP2, HBD, JOSD1, OGT, SCAMP3, PSMD5, HUWE1, MSN, AFAP1L2, SLA2, USP25, AHNAK, LDHA, TRA2B, MYBPC1, ILRUN, SGTA, YARS1, RACGAP1, ZNF280C, ARL8B, ALDOA, TOP2A, CHMP1A, UBE3A, PTMA, MIF, ITCH, ITGB2, LPXN, RPLP2, PCM1, RAD23B, DDX5, SATB1, ITPR1, KIAA0513, PSMC2, CCT7, SRP72, NUP205, HSP90AB1, CAND1, UBA1, IGF2BP3, PPP4C, GMPS, TXNRD1, PTPRC, OTUD5, ZZEF1, ASXL2, ARL6IP1, KCTD10, ISG15, OTUB1, EML3, CCT8, CCT6A, DYNLRB1, RPS20, IFNAR1, SAC3D1, UHRF1, ARHGEF1, CLIC1, IMPDH2, SCAPER, EIF3A, ELMO1, LAT, UBE2L3, RNF17, CFAP36, SAXO6, PSAT1, AARSD1, MIB1, SYNCRIP, DTX2, JAKMIP2, MCMBP, FAM135B, NUP93, UBE2S, TCERG1, USP36, ILF2, CHIC2, JAK1, SLC7A1, MCM7, FAM186A, ATP6V1H, PTPN22, UBQLN1, NEDD8, ATP7A, GGA3, RPL3, RDH11, TRIM25, KLHL41, WRNIP1, PKM, CDK1, MCM6, SUV39H1, FASN, DNAJC9, ATP6V0D1, DNTT, TARDBP, RAD18, WBP2, ANXA5, ACTB, SWI5, TMUB1, DNMT1, WDR1, FAM241A, ANAPC5, NUP98, TXNIP, UBA3, HMGB2, USP3, ITM2A, PSMA6, ITM2B, ANP32E, LRRC57, TMX1, RPL15, H1-2, TMSB4X, TPR, HPRT1, CDC42SE1, CRIP1, POLH, NUDT21, CXCR4, H2AC20

Column: NIHMS405597-supplement-3.xlsx-EXP2-Unnamed_2
Genes (705): KIAA0753, ASS1, SUV39H1, IQGAP3, NUP205, DDX21, TSN, STXBP2, RAD21, RPL19, MCM6, CHIC2, RPS21, CDK6, ZDHHC20, NPLOC4, HMGB2, MCTP2, ZZEF1, STK10, PPIL2, SATB1, PSAT1, TBC1D15, ABCC5, MED31, SNX27, ZER1, RAG1, SAXO6, SLC43A1, RCBTB2, CDK5RAP3, STAT1, SLC26A4, LPAR6, ABCD3, TIMM8B, USP3, WDR26, UBE2S, JOSD1, POLR2A, GLUL, STX7, CCDC142, PRDX1, ARPC2, PPP2R1A, TAP2, MED1, RPS17, H2AX, TRIM28, RMND5A, UBR5, DPCD, RPL18, COPA, MRPS25, TBL1X, OASL, SMC3, GIMAP4, FERMT3, GPN2, PHF2, CLIC1, RCHY1, TMPO, DDB1, HSP90AA1, KARS1, GEMIN5, RPL7, PSMA2, POLH, HK1, GNG5, KCTD10, ALDH16A1, TXNRD1, SALL2, RDX, ZNF362, EPB41, PRPF19, KDM6A, PHC3, TACC1, UBE2V1, DUT, TRIM44, ARL8B, USP48, CASC3, NACA, CXXC1, UHRF1, GHITM, STAT6, LCMT2, DNMT1, CCT8, G3BP1, ITGB2, TAP1, TOLLIP, HSPBP1, SIDT2, ASXL2, ALYREF, SPATS2L, H2AZ1, H2AJ, HMGA1, DNAJA1, SOD1, UCK2, PPP1CA, RPS24, HM13, CCT2, VAMP4, IFITM3, WRAP73, CMAS, TBCD, H1-2, ANKIB1, FANCD2, H1-4, ZNF281, PSMD8, USP34, TXNL1, RPL6, IFNGR1, PCNA, KPNB1, DCPS, FIP1L1, RPS7, ROR1, MTX1, GFI1, NCAPH, DESI1, TCERG1, CTPS2, CCT3, CUL5, LRRC58, HDAC1, RPSA, RPL11, SMARCC1, CCR9, ATOX1, RACGAP1, GART, GALNT3, RPS9, LMOD3, ARL6IP1, CHD4, NUDT21, ADRM1, GBP6, KEAP1, SQSTM1, ANKRD13A, PFAS, IMPDH2, SLC12A7, HECTD1, GTF3C3, STX4, SMIM14, INPP5D, RNF167, NONO, ATP6AP2, DCUN1D1, PCDH7, DNTT, DNAJA2, GSTK1, PSMD14, PSMA1, RPL17, GATAD2B, RAN, KHNYN, UCHL5, CTCF, SUN2, WASHC4, WASF3, H2AC21, HSP90AB1, MED23, DNAJC13, EHMT2, UBA7, HUWE1, KLHL9, TMUB1, PPP2CB, GID8, SNX3, ARPC5, UTP20, ST13, DNAH1, RCC2, LEO1, WIZ, ANP32E, RARS1, RAD51D, CNP, TOP1, BAZ1B, TOP2A, UTP18, CLIC5, OTUB1, ATP7A, RRM1, NASP, TRIM32, ATP6V0A2, VDAC1, XPC, PRPF40A, SP100, OAS2, RHEB, FBP1, ATP2A2, SLU7, PGAM1, FN3KRP, CLINT1, SEPTIN6, MYOM3, PSMC1, NOP56, ARIH1, FKBP5, CD8A, PSMB7, CSDE1, GPS1, VPS13C, MTA2, POLR2B, POLRMT, SEC13, UBXN1, DOCK8, NUP98, GSN, ITK, BAG6, WDR48, TANK, EIF3A, GBP7, TOP2B, SPCS1, ATP1A1, ALAD, CFAP36, MIB1, UBXN7, SRP72, NT5DC1, PPIA, MED12, CD247, CD3E, CDC45, CLTC, RAD18, KRT20, SOWAHD, SYNCRIP, FASN, LMBRD1, GLYR1, ANP32B, GNPDA1, PTTG1IP, SRSF7, PKM, LSP1, BRK1, CERK, TNFAIP3, FDPS, LAPTM5, ZNRD2, BMAL1, COPS5, JAK1, LGALS9, GMPS, ENO1, RPLP2, KIF5B, KPNA1, DDI2, URB1, WDR1, RPL7A, HDAC7, TARDBP, LDHA, CPSF6, CD8B, RPS18, RPL3, MYT1, ZAP70, ISG15, TCF7, H1-5, DCAF8, DOCK2, SMARCD2, ZNF451, CAND1, TRAF3, HVCN1, SPINT2, RFWD3, TTYH3, TXNDC17, NUP155, IMPDH1, CCT6A, RIMKLA, NME3, CYB5D2, RBIS, LIMD2, IGF2R, OGA, RECQL, DGKE, SLC38A2, ERCC6L, MAGOH, SRP54, PAN3, TBCB, ITPR1, RPL13A, CMIP, PSMA6, TFG, DNAJB4, DVL2, KLHL6, TAX1BP1, PSMD5, USP7, BBS9, EMSY, SMU1, VARS1, TPR, HMGN2, NUDCD2, MSL1, FBXL12, SMC2, FAF1, ESYT1, RNF185, TXNIP, KRT17, PSMB5, UBR2, TNKS, PSMB11, RPL27A, PSMC3, PSMC6, PTPN22, ETF1, FANCI, UBE2N, EIF3D, BRAP, FLOT2, INTS3, TRIM25, DNAJC9, AASDHPPT, NUP188, RNF13, USP14, FNBP4, LRRC57, MACROH2A2, PCLAF, TSHZ2, INPP5K, FHL3, MRPL37, SKP1, PLAA, KNL1, RAD23B, NUCLEOLIN, GGA3, ABCA3, MACROH2A1, ANKRD26, NRP1, TUBB4B, NSMCE4A, PRPF8, MRTFA, HNRNPUL2, CUL2, FBXL20, DGKA, RPL24, PPP2CA, IRGM, CCDC59, MCM5, LIG3, PPP4C, NPM1, USP25, ITM2A, SUPT16H, COPS3, LBR, CHMP1A, PSMD13, UBE2G1, H1-0, AAMP, KRT18, ATF7IP, ATXN3, VDAC3, SRSF3, STIP1, SLC46A2, THEMIS, SYNPO2L, SLFN13, GTF2H4, NAA15, H1-3, ACAA1, YLPM1, XRN1, N4BP2L2, SPAG17, ANXA5, CLP1, RPL4, GNB1, ZNF22, MIF, ZNF407, IQGAP1, TESPA1, RNF8, VAV1, SMARCD1, KIF4A, HSD17B4, MCM3, DDX5, YBX1, MORC3, CUL3, UBE2L3, RCC1, VDAC2, NOP14, CYP2U1, PRPSAP1, UBA3, PSME3, OAS3, ALMS1, S100A11, MYH9, TMEM106B, ILF2, DIABLO, NOSIP, CCT7, NUP107, YY1, CENPE, CPT1A, CSTF2, MIOS, LIG1, MSN, MYSM1, CXXC5, SELENOT, AIRE, TALDO1, SAFB, TAF5L, ZFYVE21, SF3A1, PTMA, AFF3, NAPEPLD, SCG3, ELMO1, ALDOA, EML3, HPRT1, RIPK1, MORF4L1, THEM6, SSB, BPGM, GOLGA7, EZR, AMBRA1, MSH6, VCP, ZBTB16, SUPT6H, ZC3H7A, ITM2B, FKBP1A, RASAL3, SLA2, ATP6V1H, SCP2, GATAD2A, HLTF, SEPTIN1, MDN1, GNE, ABCG1, KRT14, LDB1, PITPNA, AP3S1, MCM7, YARS1, VPS45, CAP1, ROS1, USP5, ARHGAP4, STMN1, NSFL1C, EPS15L1, TRAPPC5, PADI4, RDH11, PSMC2, UBE3A, ABCC4, NFYC, ERH, UBA6, FKBP4, DNPEP, TLE5, KDM5B, UBA1, DTX2, SH3BGRL3, NUCB1, CDK1, PNMT, NUP93, PRMT1, CAND2, MBD2, CNOT1, ABHD2, COTL1, HLA-E, AEBP2, SMARCA4, ARL2, DYNLT1, CAPRIN1, C5orf15, RPS16, PDIK1L, EMD, RPL28, ANAPC5, SAE1, PSMD3, RPS3, ABCC2, PCM1, LAMTOR1, ACBD3, TMEM59, DARS1, ITCH, YOD1, SMNDC1, BRCC3, SUMO2, JAK2, SLC38A12, SGTA, WRNIP1, RACK1, RPS20, H1-1, PSMB4, KLHL11, VAMP7, PIK3C2G, ABCE1, POLD1, GPATCH8, ARCN1, CXCR4, RPS12, DCAKD, ASXL1, TRANK1, PTBP3, MCMBP, CRTC2, NLRP5, FBL, PSMD1, KPNA2, APBB1IP, CAVIN3, SUZ12, ANXA2, DHX57, AIMP1, TRIM41, IL2RG, UBE2E1, PTBP2, TUBB, TNNT1, MCM4, TRIP12, SEC23IP, CAB39L, DEK, AUP1, RPL10L, POLR1C, RPL15, CAPZB, RPA1, HBD, INTS7, HSPA8, PIP5K1A, NAB2, RPN1, DHX15, CD3G, NEDD8, SERPINA3, PTPRC, VBP1, SLC7A1, SLC43A2, RUNX1, UBE2T, VIM, SF3B2, TCHP, DNAAF10, CBX1, NUP133, PSMB10, ZNF280C, MICAL1, SFT2D1, RPS10, CBX3, RPLP0, TSNAX, TKT, ANO6, CPNE1, SCAMP3, NGLY1, SPTAN1

Column: NIHMS405597-supplement-2.xlsx-EXP1-Unnamed_1
Genes (439): DDI2, ANAPC5, JOSD1, USP5, CXCR4, LRRC57, TDP2, ATP1A1, PSMD1, PCLAF, TSNAX, ARF6, LDHA, H1-1, USP3, RNF167, ISG15, CLTC, CHD4, CDCA3, MICAL1, ACAP3, PRMT5, RPL7, SRP9, MYH9, SRSF1, RIT1, RACK1, DCAF7, FAM241A, DTX2, CAND1, MRPL20, CYRIB, ITM2A, LIMD2, CBX1, MCTP2, SYNCRIP, NUCLEOLIN, MCM6, PPP4C, RPS18, RPS7, KLHL41, PSAT1, CCT8, FANCI, ARIH1, MRPL37, ALDH16A1, TPI1, ABHD2, RPS10, NAP1L4, UBE2N, ST13, GBP7, PKM, LRRC58, KRT17, APIP, ITGB1, EML3, ACAA1, MYPN, BAG6, AHNAK, TALDO1, CLIC4, GSN, CHIC2, FAM222B, SWI5, PSMB2, GLYR1, LBR, H1-2, FASN, SAC3D1, NME1, DNAJC7, FAM135B, RPS3, DCUN1D1, RAG1, WBP2, UBA1, VDAC1, ANP32E, MACROH2A1, STIP1, LGALS9, WDR1, ASXL2, NUP188, CAPRIN1, NGLY1, ATXN3, HLA-E, PRMT1, RPSA, RARS1, DYNLRB1, INTS14, H2AX, PTPRC, CPNE1, KIAA0513, HMGB2, ANKRD46, RASAL3, CBX3, H2AJ, GGA1, TRIM25, COPS5, RIC8B, SDK2, PSMB3, G3BP1, RAD18, NRAP, MRPL46, NASP, LSP1, TMPO, SLC7A1, H1-3, HSP90AB1, TMX1, ATP6V0D1, RDH11, OTUB1, PSMA2, AFAP1L2, RPL3, AP3S1, TXNRD1, IFNAR1, SRP72, MRFAP1L1, HK1, PDIK1L, AHCY, RPS16, PPAT, PHGDH, SGTA, IL2RG, RNF114, CCNB1IP1, IFITM3, UBE2M, ANXA5, UCHL5, ATP6V1H, MAP3K1, TOP2A, HBD, RNF17, MAP1A, GNB1, RPS9, SMIM14, HUWE1, CUL5, DNAJC8, ANXA6, ELMO1, KPNB1, IFNGR1, TRIT1, NSD3, RIOK3, CCT2, IMPDH2, PLD3, NACA, ARHGAP45, FAF1, DDX5, DNAJA2, TAP2, SMARCB1, TARDBP, LPXN, UBE2L3, SLC2A1, USP7, CFAP36, NUP98, CMPK1, ALDOA, USP25, SKP1, MACROH2A2, ANKRD13A, URB1, NCAPH, RPS17, DNAJA1, AARSD1, ATXN10, H1-10, RPLP2, TRA2B, STAT1, TRIM32, BBS9, DNMT1, TUBB, CUL3, UBE2C, ATP7A, TBL1X, ANXA2, DCPS, ZNRD2, CCT7, RAN, UBA3, CCT3, UBA6, S100A11, PFKP, MCMBP, SNX27, BRAP, CD3G, ESYT1, SAXO6, UBE2V1, STK26, SRSF3, IMPDH1, H1-4, RPL19, GMPS, PSMC6, DENND4B, AUP1, BTF3, EIF3A, NUDT21, GTF3C3, CLIC5, API5, COPS2, CUL2, RCC2, OTUD5, CDK1, RRM1, SH3BGRL3, SYCP1, RPS21, LAT, SLC4A1, RPS20, CD8A, CRIP1, EPSTI1, PPP1CA, CCT6A, ACTB, TKT, ITM2B, MYBPC1, DHRS7B, EML1, SLC43A2, NPLOC4, DPY30, USP36, NEDD8, PTMA, PSMA6, UBQLN2, H2AC21, RPLP0, UTP18, RPL11, HBA1, TMSB4X, EZR, UFL1, CD8B, UCK2, VAMP8, ANP32B, SATB1, ITCH, CARMIL2, PLXNA2, TANK, MED23, SLC7A5, CDC42SE1, JAK1, H2AZ1, ADRM1, TCERG1, HPRT1, FAM186A, TMUB1, H2AC20, BRCC3, RPL23A, BIRC6, ARHGEF1, GPS1, REXO4, EPS15L1, TSN, FKBP4, SEPTIN1, UHRF1, PSMC2, CA12, RAD23B, NUP133, ITPR1, GAPDH, TXNIP, KCTD10, NONO, SCAMP3, PSMC3, ITGB2, GNPDA1, DDIT4, CDK9, OGT, LDB1, PSMD5, NUP205, RPL4, ILRUN, NPM1, HSPA8, PLAA, CCDC38, RPL15, YARS1, NUP155, COPS3, FERMT3, RPS26, ARL8B, ARL6IP1, COPA, MTA2, SUV39H1, HVCN1, VCP, MCM4, PTPN22, CNOT1, RDX, CD3E, MYSM1, MCM7, ABCG1, PDCD5, ASXL1, HMGN2, GCN1, DENND1C, MORC3, NFIA, ALAD, SCAPER, VARS1, ZBTB14, DMD, MIB1, USP4, TXNL1, UBQLN1, SLA2, H1-5, POLH, MTX1, LCP2, CD247, HSPBP1, C16orf54, PCM1, THUMPD1, ILF2, MSH2, DNTT, DNAJC9, PIP5K1A, DUT, ZZEF1, PSMD2, IGF2BP3, ZNF280C, DDB1, SCP2, UBE3A, UPF1, CLIC1, PSMD8, PCNA, VPS36, WIZ, MSN, CERK, CHMP1A, UBE2S, ANP32A, MSH6, PHF2, PPIA, ANO6, RPL7A, MIF, TMEM59, NUP93, RPS24, RACGAP1, JAKMIP2, RIGI, PPP2CA, IQGAP1, GGA3, TNFAIP3, PSMD13, LAPTM5, WRNIP1, TPR, CMIP, HEXIM1, LEO1, AR

Column: NIHMS405597-supplement-2.xlsx-EXP2-Unnamed_1
Genes (742): COPA, MED23, FIP1L1, IL2RG, LIG1, PHF2, PRPF8, MACROH2A1, PSMD1, HSD17B4, RECQL, RPL11, XRN1, MMP13, THEM6, DNAAF10, PPP2R1A, ARHGAP4, ACBD3, YARS1, VTI1A, TBCB, EPB41, PTPRC, RNF13, PRPF19, EZR, MCM6, GNE, VBP1, RPL15, GAPDH, WRAP73, CCT3, SLC38A12, PSMD13, ZNF451, COPS5, DDX5, ITPR1, VAV1, RCC2, SAXO6, NOSIP, RDX, TALDO1, UBE2V1, DESI1, MYH9, RPS24, TPR, ALDH16A1, SOD1, PSMB7, HLTF, ITGB2, RAD18, RPLP2, ARPC5, ABHD2, SRSF7, STXBP2, ASXL1, SLC46A2, RRM1, NPM1, WDR26, DOCK2, HDAC1, UBE2L3, UBA3, ERCC6L, RHEB, GHITM, ACAA1, DRAP1, CD3G, CAP1, SAE1, GPS1, DCAKD, H1-1, GALNT3, H1-2, YLPM1, RPLP0, VAMP4, MICAL1, HNRNPUL2, UBR5, DGKE, KEAP1, SMC2, UBA7, POLH, UBE2T, NGLY1, TFG, TRIM25, AIRE, NFYC, UBE3A, VCPIP1, TNNT1, NAA15, MYO1G, MCM5, SPIRE2, INPP5K, GGA3, FANCD2, PRMT1, NRP1, CPNE1, RUNX1, BAZ1B, GNPDA1, EML3, RPS21, ARL6IP1, IFNGR1, VPS13C, VARS1, ARCN1, SALL2, STAT1, LSP1, HECTD1, GOLGA7, TTYH3, CDK1, ANP32B, DVL2, ST13, KRT14, CXXC1, VIM, TXNDC17, PSMA2, H1-4, ERH, CPT1A, CRTC2, ASXL2, DNTT, GART, RIPK1, FASN, PDIK1L, SUPT16H, SIDT2, SRP54, AKNA, NCAPH, BAG6, TSN, MIOS, RPL17, ANAPC5, CFAP36, MORC3, CTCF, FNBP4, NUP205, RACK1, AFF3, PKD1L3, SRP72, CNP, NAB2, RPS12, FBP1, PADI4, PSMA1, CCT7, ATXN3, WIZ, DTX2, IGF2R, CBX1, FKBP5, DCPS, STAT6, RBIS, MBD2, VCP, MRPS25, DDB1, GTF3C3, SEPTIN6, KIF4A, TNFAIP3, AMBRA1, UCK2, LIG3, SOWAHD, PIP5K1A, USP34, RACGAP1, SNX27, MCM7, PPIL2, SCAMP3, DNAJA2, POLD1, SPATS2L, SGTA, CUL5, RCHY1, AAMP, PHC3, RIMKLA, UBE2G1, PLAA, SEC13, SUMO2, CD3E, HVCN1, ZDHHC20, DDI2, ATP7A, PPIA, LDHA, CAB39L, ALAD, BBS9, ATP2A2, CDK6, SPC24, H2AX, NOP14, CUL3, SYNPO2L, STIP1, DNPEP, TKT, ANKRD13A, RPL7A, GBP6, ZNF280C, NLRP5, PTMA, FKBP4, PSMC3, KDM6A, RPL10L, SH3BGRL3, SLC38A2, ALYREF, FHL3, DPCD, MYOM3, VDAC1, NOP56, HLA-E, USP14, NUP98, PRPF40A, FDPS, ATP1A1, SEPTIN1, KRT18, CNOT1, XPC, MTARC2, RASAL3, SMARCD2, USP48, ELMO1, PSAT1, HPRT1, DNAH1, TUBB4B, DCAF8, HMGN2, PRPSAP1, HSPBP1, RPL6, RAD21, ITCH, IFITM3, CLINT1, PTPN22, NUP133, TCERG1, SELENOT, ARL2, ARL8B, CXXC5, DHX15, SAMD4A, ANXA2, DEK, HSP90AB1, RPSA, TAX1BP1, UCHL5, HBD, DCUN1D1, UBXN1, ALDOA, SUV39H1, PTBP3, EMD, MYSM1, DYNLT1, MSH6, DNAJA1, NT5DC1, DNAJC9, ROS1, N4BP2L2, ETF1, BEGAIN, UBE2E1, POLR2A, MDN1, SPINT2, DARS1, MACROH2A2, ZNF281, YY1, JAK1, CLIC1, KNL1, SPCS1, POLRMT, IMPDH2, ZER1, RPS9, GTF2H4, IQGAP1, RAG1, C5orf15, HSP90AA1, SLC43A1, SMU1, CDC45, PPP1CA, KPNA1, POLR1C, UBA6, SUZ12, WDR48, PGAM1, LRRC58, CCR9, GATAD2A, DIABLO, CAVIN3, ATF7IP, TSHZ2, ADRM1, RAD23B, ABCC5, CMAS, TBC1D15, IRGM, EPS15L1, ZFYVE21, GSN, PITPNA, TOLLIP, MRTFA, MRTFB, ROR1, FN3KRP, CSTF2, PHLDB2, SLFN13, SLA2, ZZEF1, TBCD, SF3A1, ZMYM5, H1-0, CELF2, INTS3, BPGM, TANK, TESPA1, RPL19, KIAA0753, FBXL20, DGKA, CPSF7, CXCR4, PSMB10, KLHL6, PCDH7, TMEM59, TUBB, TRAF3, MRPL37, RNF8, RDH11, KRT20, FKBP1A, TOP2A, TRIP12, GLYR1, INTS7, DNAJC13, ZNF22, RFWD3, PAN3, RPL7, SMARCA4, PSMB11, CHMP1A, SYNCRIP, RAN, KARS1, EMSY, TMEM106B, BRAP, RPS3, LPAR6, IQGAP3, VAMP7, RPS20, DHX57, PSMD5, ABCG1, ANKRD26, AIMP1, TUBE1, LMOD3, VPS45, CHD4, CHIC1, ZBTB16, CCT8, JAK2, STMN1, THEMIS, KHNYN, TOP2B, MKRN2, S100A11, HDAC7, RCBTB2, LBR, MCMBP, RNF167, NAPEPLD, FAF1, CPSF6, DUT, VDAC2, ASS1, SCG3, GEMIN5, MSN, ZAP70, NASP, PSMC6, TOP1, CD247, PCNA, CMIP, TAP2, POLR2B, LRRC57, SMIM14, TACC1, ABCA3, SHLD2, ZC3H7A, OAS2, UBA1, APBB1IP, PCDHGA9, ENO1, CUL2, ILF2, YOD1, GNB1, OASL, ANXA5, TMUB1, GMPPA, PSMA6, BRCC3, KDM5B, SLC26A4, GATAD2B, H2AJ, FBL, SLC43A2, LAMTOR1, SQSTM1, JOSD1, H1-3, MED31, TRIM44, EHMT2, ABCC4, STX4, HMGB2, MAGOH, NUCLEOLIN, NUDCD2, DDX21, VDAC3, ABCC2, SP3, NUP93, GLUL, STK10, CAPRIN1, RPS10, H2AZ1, CCDC59, PPP2CA, CYB5D2, NUP188, SPAG17, SLU7, GIMAP4, KIF5B, SMARCC1, SF3B2, RPN1, WDR1, UTP20, CCDC142, CD8B, SP100, TLE5, ATP6AP2, ZNF407, PSMC2, GBP7, PSMC1, PSMD3, ANO6, CCT6A, WASF3, ZNRD2, SPTAN1, RAD51D, AASDHPPT, OGA, GPATCH8, CERK, BRK1, ESYT1, TAP1, RPS18, VPS28, ATP6V0A2, SEPTIN7, RMND5A, LDB1, TNKS, SSBP3, UBE2S, CAPZB, RPL27A, MED1, ANKIB1, CASC3, BOD1L1, RPL28, ITM2A, RARS1, HSPA8, MCM3, TCF7, INPP5D, CD8A, EIF3A, SCP2, USP25, ATRX, NUDT21, SSB, TXNL1, H2AC21, CAND1, DNAJB4, USP7, GPN2, AUP1, ISG15, BMAL1, RPL24, MORF4L1, NSMCE4A, WASHC4, ITK, PPM1G, FANCI, RPA1, GMPS, AEBP2, SMNDC1, PSMB5, CAND2, UTP18, OTUB1, HM13, SRSF3, LEO1, NACA, CLP1, NONO, CDK5RAP3, TRIM32, PSME3, SMC3, ANP32E, CSDE1, KPNA2, PKM, POLD2, G3BP1, MIF, LCMT2, GNG5, PRDX1, ATOX1, CENPE, SERPINA3, GFI1, KLHL11, MSL1, GSTK1, AP3S1, FERMT3, NME3, UHRF1, CLTC, TIMM8B, OAS3, RPS7, RCC1, CHIC2, ALMS1, UBE2N, RPL4, USP3, NUP107, GGA1, SMARCD1, RNF185, USP5, TMPO, RPS17, CTPS2, COPS3, FBXL12, NUCB1, NSFL1C, SAFB, RPL3, NEDD8, PFAS, RPL18, EIF3D, KCTD10, PPP2CB, SEC23IP, MIB1, ABCD3, SUN2, H2AC20, PTTG1IP, PSMB4, SATB1, PSMD14, ITM2B, ARPC2, PCM1, NUP155, TRIM28, ABCE1, TRANK1, NPLOC4, ZNF362, PIK3C2G, H1-5, RPS16, TARDBP, LIMD2, HUWE1, DNMT1, PSMD8, TSNAX, MED12, COTL1, MCTP2, MYT1, PNMT, RPL13A, WRNIP1, MTA2, DENND2C, FLOT2, HK1, KLHL9, SNX3, STX7, SUPT6H, HERC1, TXNRD1, ATP6V1H, LMBRD1, CYP2U1, PCLAF, TRIM41, DOCK8, LGALS9, TRIM59, UBR2, TAF5L, IMPDH1, UBXN7, MCM4, SLC12A7, SKP1, PTBP2, TCHP, PPP4C, YBX1, CBX3, ARIH1, KRT17, SLC7A1, TXNIP, GID8, TBL1X, TRAPPC5, KPNB1, URB1, MTX1, LAPTM5, CLIC5, HMGA1, SFT2D1, CCT2

Column: NIHMS405597-supplement-1.docx-0-Protein
Caption: anti-PLZF antibody, associated proteins were submitted to mass spectrometry analysis (Figure 1a, column 1; **Fig. S1**)
Genes (38): TNFAIP3, RAD23B, ITM2B, H2AX, ASXL1, RPS24, ITCH, UBA1, VCP, SATB1, BRCC3, NUP133, RPS10, NACA, RNF167, S100A11, TALDO1, EZR, RDH11, PCNA, ITM2A, MIB1, LMNB1, DNMT1, SLA2, UHRF1, CAND1, CUL2, H1-2, SCP2, RPS20, ANKRD13A, LDHA, GBP7, BBS9, H1-1, MORC3, PDIK1L
